Paper: PMC10571470 (part 2 of 2)
Source: Rummagene, which extracts columns of genes from supplementary tables. Genes are given as human symbols even where the study used another organism, and not in the table's order.

Column: 12943_2023_1876_MOESM5_ESM.xlsx-Sheet1-Unnamed_3
Caption: consistent with the previously reported matrix CAFs (mCAFs) in cervical squamous cell carcinoma (CESC) [1**5**]  Additional file 5: Table S5. Gene signatures for various CAF functions
Genes (72): AAAS, ADPGK, ALDOA, ALDOB, ALDOC, BPGM, ENO1, ENO2, ENO3, GAPDH, GAPDHS, GCK, GCKR, GNPDA1, GNPDA2, GPI, HK1, HK2, HK3, NDC1, NUP107, NUP133, NUP153, NUP155, NUP160, NUP188, NUP205, NUP210, NUP214, NUP35, NUP37, NUP42, NUP43, NUP50, NUP54, NUP58, NUP62, NUP85, NUP88, NUP93, NUP98, PFKFB1, PFKFB2, PFKFB3, PFKFB4, PFKL, PFKM, PFKP, PGAM1, PGAM2, PGK1, PGK2, PGM2L1, PGP, PKLR, PKM, POM121, POM121C, PPP2CA, PPP2CB, PPP2R1A, PPP2R1B, PPP2R5D, PRKACA, PRKACB, PRKACG, RAE1, RANBP2, SEC13, SEH1L, TPI1, TPR

Column: 12943_2023_1876_MOESM5_ESM.xlsx-Sheet1-Unnamed_4
Caption: consistent with the previously reported matrix CAFs (mCAFs) in cervical squamous cell carcinoma (CESC) [1**5**]  Additional file 5: Table S5. Gene signatures for various CAF functions
Genes (48): ABL1, ADTRP, AEBP1, AGT, ANGPTL7, ANTXR1, BMP2, CARMIL2, CFLAR, CHADL, CLASP1, CLASP2, COLGALT1, CPB2, CST3, DAG1, DDR1, DDR2, DPP4, EFEMP2, EMILIN1, FAP, FGFR4, FSCN1, HAS2, IER3IP1, IL6, LRP1, MELTF, NOTCH1, PDPN, PHLDB1, PHLDB2, PRDM5, RB1, RGCC, RIC1, RUNX1, SLC2A10, SMAD3, SOX9, TCF15, TGFB1, TIE1, TNFRSF1A, TNFRSF1B, TNXB, ZNF469

Column: 12943_2023_1876_MOESM5_ESM.xlsx-Sheet1-Unnamed_5
Caption: consistent with the previously reported matrix CAFs (mCAFs) in cervical squamous cell carcinoma (CESC) [1**5**]  Additional file 5: Table S5. Gene signatures for various CAF functions
Genes (41): ADAMTS3, AMELX, ARG1, ARRB2, BMP4, CCN2, CIITA, COL1A1, COL5A1, CREB3L1, CYGB, CYP7A1, EMILIN1, ENG, ERRFI1, F2, F2R, HDAC2, IHH, IL6, ITGA2, LARP6, NPPC, P3H3, P3H4, PDGFRB, PPARD, RCN3, RGCC, RUNX1, SCX, SERPINB7, SERPINF2, SERPINH1, SUCO, TGFB1, TGFB3, TRAM2, UCN, VIM, WNT4

Column: 12943_2023_1876_MOESM5_ESM.xlsx-Sheet1-Unnamed_6
Caption: consistent with the previously reported matrix CAFs (mCAFs) in cervical squamous cell carcinoma (CESC) [1**5**]  Additional file 5: Table S5. Gene signatures for various CAF functions
Genes (421): ABAT, ABCC8, ACTA2, ACTB, ACTG1, ACTN1, ACVRL1, ADAM17, ADAMTS13, ADAMTS18, ADIPOR2, ADORA2A, ADRA2A, ADRA2B, ADRA2C, ADTRP, AJAP1, AJUBA, AK3, ALOX12, ALOX15, ALOX5, ANO6, ANXA1, ANXA5, ANXA6, ANXA8, AP3B1, APCS, APOE, APOH, ARFGEF1, ARHGAP24, ARHGAP35, ARHGEF19, ARL8B, AXL, B4GALT1, BLK, BLOC1S3, BLOC1S4, BLOC1S6, C1GALT1C1, C1QTNF1, C4BPB, C6orf89, CADM4, CARMIL2, CASK, CASP3, CAV1, CAV3, CCN1, CCN4, CD109, CD151, CD34, CD36, CD40, CD40LG, CD44, CD59, CD9, CDH3, CDKN1A, CEACAM1, CELA2A, CFLAR, CHMP1A, CHMP1B, CHMP2A, CHMP2B, CHMP3, CHMP4A, CHMP4B, CHMP4C, CHMP5, CHMP6, CHMP7, CLASP1, CLASP2, CLDN1, CLDN19, CLDN3, CLDN4, CLEC7A, CLIC1, CNN2, COL1A1, COL3A1, COL5A1, COMP, CORO1B, CPB2, CRK, CSRP1, CTSG, CX3CL1, CXCR4, CYP4F11, CYP4F2, DAG1, DCBLD2, DDR1, DGKA, DGKB, DGKD, DGKE, DGKG, DGKH, DGKI, DGKK, DGKQ, DGKZ, DMTN, DRD5, DSP, DST, DTNBP1, DUOX1, DUOX2, DYSF, EDN1, ELK3, EMILIN2, ENPP4, ENTPD1, ENTPD2, EPB41L4B, EPHB2, EPPK1, ERBB2, ERBB3, EREG, EVPL, EVPLL, EXT1, F10, F11, F11R, F12, F13A1, F13B, F2, F2R, F2RL1, F2RL2, F2RL3, F3, F5, F7, F8, F9, FAP, FBLN1, FCER1G, FER1L5, FERMT1, FERMT2, FERMT3, FGA, FGB, FGF1, FGF10, FGF2, FGFR1OP2, FGFR2, FGG, FIBP, FKBP10, FLNA, FN1, FOXA2, FOXC2, FUNDC2, FZD6, FZD7, GAS6, GATA1, GATA2, GATA4, GGCX, GLI3, GNA12, GNA13, GNAQ, GNAS, GP1BA, GP1BB, GP5, GP6, GP9, GPR4, GPX1, GRHL3, HBB, HBEGF, HGFAC, HIF1A, HMOX1, HNF4A, HPS4, HPS5, HPS6, HPSE, HRAS, HRG, HSPB1, IGF1, IL1A, IL24, IL6, IL6ST, ILK, INS, INSL3, ITGA2, ITGA5, ITGB1, ITGB3, ITGB6, ITPK1, JAK2, JAML, JMJD1C, KANK1, KDR, KLKB1, KNG1, KRT1, KRT6A, LACRT, LCK, LCP1, LMAN1, LNPK, LOX, LYN, MACF1, MAP3K5, MAPK14, MCAM, MERTK, METAP1, MIA3, MMP12, MMRN1, MPIG6B, MPL, MRTFA, MSX2, MTOR, MYH9, MYL12A, MYL9, MYLK, MYOF, MYOZ1, NDNF, NF1, NFE2L2, NLRP6, NOG, NOS3, NOTCH2, NOTCH4, NRG1, OCLN, ODAM, OPRM1, P2RX1, P2RY1, P2RY12, PABPC4, PAFAH2, PAK1, PAPSS2, PDCD10, PDGFA, PDGFB, PDGFRA, PDGFRB, PDPN, PEAR1, PF4, PF4V1, PHLDB2, PIK3CA, PIK3CB, PIK3CG, PLA2G4A, PLAT, PLAU, PLAUR, PLCG2, PLEC, PLEK, PLET1, PLG, PLPP3, PLSCR1, POFUT3, PPARA, PPARD, PPARG, PPIA, PPL, PPP3CA, PRCP, PRDX2, PRKCA, PRKCD, PRKCE, PRKCQ, PRKG1, PROC, PROCR, PROS1, PROZ, PRSS56, PTEN, PTK2, PTK7, PTPN6, RAB27A, RAB3A, RAF1, RAP2B, REG3A, REG3G, RHOA, RHOC, RREB1, S100A8, SAA1, SCARB1, SCRIB, SCUBE1, SDC1, SDC4, SELP, SERPINA1, SERPINA10, SERPINB2, SERPINC1, SERPIND1, SERPINE1, SERPINE2, SERPINF2, SERPING1, SH2B3, SHH, SLC11A1, SLC12A2, SLC4A1, SLC7A11, SMAD2, SMAD3, SMAD4, SMOC2, SMPD1, SPRR3, SRC, SRF, SRSF6, ST3GAL4, STXBP1, STXBP3, SYK, SYT11, SYT7, SYTL4, TAFA5, TBXA2R, TEC, TFPI, TFPI2, TGFA, TGFB1, TGFB2, TGFB3, TGFBR1, TGFBR2, THBD, THBS1, TIMP1, TLN1, TLR4, TMEFF2, TNF, TNFAIP3, TNFRSF12A, TOR1A, TPM1, TREML1, TRIM72, TSKU, TSPAN32, TSPAN8, TXK, TYRO3, UBASH3B, USF1, VAV1, VAV2, VAV3, VCL, VEGFA, VIL1, VKORC1, VTN, VWF, WAS, WFDC1, WNT3A, WNT4, WNT5A, WNT5B, WNT7A, XBP1, YAP1

Column: 12943_2023_1876_MOESM5_ESM.xlsx-Sheet1-Unnamed_7
Caption: consistent with the previously reported matrix CAFs (mCAFs) in cervical squamous cell carcinoma (CESC) [1**5**]  Additional file 5: Table S5. Gene signatures for various CAF functions
Genes (36): APOH, APP, CCND2, COL3A1, COL5A2, CXCL6, FGFR1, FSTL1, ITGAV, JAG1, JAG2, KCNJ8, LPL, LRPAP1, LUM, MSX1, NRP1, OLR1, PDGFA, PF4, PGLYRP1, POSTN, PRG2, PTK2, S100A4, SERPINA5, SLCO2A1, SPP1, STC1, THBD, TIMP1, TNFRSF21, VAV2, VCAN, VEGFA, VTN

Column: 12943_2023_1876_MOESM5_ESM.xlsx-Sheet1-Unnamed_9
Caption: consistent with the previously reported matrix CAFs (mCAFs) in cervical squamous cell carcinoma (CESC) [1**5**]  Additional file 5: Table S5. Gene signatures for various CAF functions
Genes (93): ACKR1, ADAM17, ADCYAP1, ADIPOQ, ADORA2B, AGER, AIF1, AIRE, ALOX15B, APOD, APP, ARG2, AZU1, C1QTNF3, C5, CARD9, CD74, CD84, CHIA, CLEC7A, CSF1R, CXCL6, DDX3X, DEFB124, EGR1, EIF2AK2, ELANE, EPHA2, ERBIN, F2RL1, FFAR2, FFAR3, FOXP1, GSTP1, HAVCR2, HIF1A, HMGB1, HMOX1, IFNG, IL10, IL17A, IL17F, IL17RA, IL18, IL1B, IL33, IL33R, IL4R, IL6, IL6R, IL7, KLF4, LBP, LGALS9, LILRB4, LPL, MAP2K5, MAVS, MBP, MCOLN2, MEFV, MIF, MUL1, MYD88, NOD2, NR1H4, OAS1, OAS3, PYCARD, RIPK2, SELENOK, SIGIRR, SIRPA, SNAI2, SOCS5, SYK, TICAM1, TIRAP, TLR2, TLR3, TLR4, TLR7, TLR9, TNF, TNFSF4, TREM1, TREM2, TRIM32, TRPV4, TSLP, TWIST1, WNT5A, ZFPM1

Column: 12943_2023_1876_MOESM5_ESM.xlsx-Sheet1-Unnamed_10
Caption: consistent with the previously reported matrix CAFs (mCAFs) in cervical squamous cell carcinoma (CESC) [1**5**]  Additional file 5: Table S5. Gene signatures for various CAF functions
Genes (753): A2M, ABCC1, ABCD1, ABCD2, ABCF1, ABHD12, ACE, ACE2, ACER3, ACKR1, ACKR2, ACOD1, ACP5, ACVR1, ADA, ADAM8, ADAMTS12, ADCY1, ADCY7, ADCY8, ADGRE2, ADGRE5, ADIPOQ, ADM, ADORA1, ADORA2A, ADORA2B, ADORA3, ADRA2A, AFAP1L2, AGER, AGT, AGTR1, AGTR2, AHSG, AIF1, AIM2, AIMP1, AKNA, AKT1, ALOX15, ALOX5, ALOX5AP, ANO6, ANXA1, AOAH, AOC3, AP3B1, APCS, APOA1, APOA2, APOD, APOE, APOL2, APOL3, APP, APPL1, APPL2, AREL1, ASH1L, ASS1, ATM, ATRN, AXL, AZU1, B4GALT1, BAP1, BCL6, BCL6B, BCR, BDKRB1, BDKRB2, BIRC2, BIRC3, BLNK, BMP2, BMP6, BMPR1B, BRD4, BST1, BTK, C1QTNF12, C1QTNF3, C2CD4A, C2CD4B, C3, C3AR1, C4A, C4B, C5, C5AR1, C5AR2, CALCA, CALCRL, CAMK1D, CAMK2N1, CAMK4, CARD18, CARD8, CARD9, CASP1, CASP12, CASP4, CASP5, CCL1, CCL11, CCL13, CCL14, CCL15, CCL16, CCL17, CCL18, CCL19, CCL2, CCL20, CCL21, CCL22, CCL23, CCL24, CCL25, CCL26, CCL3, CCL3L1, CCL3L3, CCL4, CCL5, CCL7, CCL8, CCN3, CCN4, CCR1, CCR2, CCR3, CCR4, CCR5, CCR6, CCR7, CCRL2, CD14, CD163, CD180, CD200, CD200R1, CD200R1L, CD28, CD36, CD40, CD40LG, CD44, CD47, CD5L, CD6, CD68, CD81, CD96, CDH5, CDK19, CDO1, CEBPA, CEBPB, CELA1, CELF1, CERS6, CHI3L1, CHIA, CHID1, CHST1, CHST2, CHST4, CHUK, CIITA, CLEC7A, CLOCK, CMA1, CMKLR1, CNR1, CNR2, CREB3L3, CRH, CRHBP, CRP, CSF1, CSF1R, CSRP3, CST7, CTNNBIP1, CTSC, CUEDC2, CX3CL1, CX3CR1, CXCL1, CXCL10, CXCL11, CXCL13, CXCL17, CXCL2, CXCL3, CXCL5, CXCL6, CXCL8, CXCL9, CXCR2, CXCR3, CXCR4, CXCR6, CYBA, CYBB, CYLD, CYP19A1, CYP26B1, CYSLTR1, DAB2IP, DAGLA, DAGLB, DDT, DEFB114, DHRS7B, DHX9, DNASE1, DNASE1L3, DROSHA, DUOXA1, DUOXA2, DUSP10, ECM1, EDNRB, EIF2AK1, ELANE, ELF3, ENPP3, EPHA2, EPHB2, EPO, ESR1, ETS1, EXT1, EZH2, F11R, F12, F2, F2R, F2RL1, F3, F8, FABP4, FANCA, FANCD2, FASN, FCGR1A, FCGR2B, FCGR3A, FEM1A, FFAR2, FFAR3, FFAR4, FGR, FN1, FNDC4, FOLR2, FOS, FOXF1, FOXP1, FOXP3, FPR1, FPR2, FPR3, FURIN, FUT7, FYN, GAL, GATA3, GBA1, GBP5, GGT1, GGT5, GHRL, GHSR, GIT1, GPER1, GPR31, GPR32, GPR33, GPR4, GPR68, GPRC5B, GPS2, GPSM3, GPX1, GPX4, GRN, GSDMD, GSTP1, HAMP, HAVCR2, HCK, HDAC4, HDAC5, HDAC9, HGF, HIF1A, HK1, HLA-DRB1, HLA-E, HMGB1, HMGB2, HMOX1, HNRNPA0, HP, HPR, HRH1, HRH4, HSPG2, HYAL1, HYAL2, HYAL3, IDO1, IFI16, IFI35, IFNA2, IFNG, IGF1, IGFBP4, IKBKB, IKBKG, IL10, IL10RB, IL12B, IL13, IL15, IL16, IL17A, IL17B, IL17C, IL17D, IL17F, IL17RA, IL17RC, IL17RE, IL18, IL18R1, IL18RAP, IL1A, IL1B, IL1R1, IL1R2, IL1RAP, IL1RN, IL2, IL20, IL20RB, IL21, IL22, IL22RA2, IL23A, IL23R, IL25, IL27, IL2RA, IL31RA, IL33, IL33R, IL34, IL36A, IL36B, IL36G, IL36R, IL36RN, IL37, IL38, IL4, IL4R, IL5, IL5RA, IL6, IL6R, IL6ST, IL9, INS, IRAK2, IRF3, IRF5, IRGM, ISL1, ITCH, ITGA2, ITGAL, ITGB1, ITGB2, ITGB6, ITIH4, JAK2, JAM3, KARS1, KDM6B, KIT, KL, KLF4, KLKB1, KLRG1, KNG1, KPNA6, KRT1, KRT16, LACC1, LAT, LBP, LDLR, LEP, LGALS1, LGALS9, LIAS, LILRA5, LILRB4, LIPA, LOC102724197, LOXL3, LPCAT3, LPL, LRFN5, LRRC19, LRRK2, LTA, LTB4R, LTB4R2, LXN, LY75, LY86, LY96, LYN, LYZ, MACIR, MAP2K3, MAPK13, MAPK14, MAPK7, MAPKAPK2, MAS1, MBL2, MCPH1, MDK, MEFV, MEP1B, METRNL, MFHAS1, MGLL, MGST2, MIF, MKRN2, MMP25, MMP26, MMP3, MMP8, MMP9, MRGPRX1, MS4A2, MSMP, MTOR, MVK, MYD88, MYLK3, NAIP, NAPEPLD, NCF1, NCR3, NDFIP1, NDST1, NFAM1, NFATC3, NFATC4, NFE2L2, NFKB1, NFKBIA, NFKBIB, NFKBID, NFKBIZ, NFX1, NINJ1, NKG7, NKIRAS2, NLRC3, NLRC4, NLRP1, NLRP10, NLRP12, NLRP2, NLRP3, NLRP4, NLRP6, NLRP7, NLRP9, NLRX1, NMI, NOD1, NOD2, NOS2, NOTCH1, NOTCH2, NOX1, NOX4, NPY, NPY5R, NR1D1, NR1D2, NR1H3, NR1H4, NRROS, NT5E, NUPR1, ODAM, OGG1, OLR1, OPRM1, ORM1, ORM2, OSM, OSMR, OTULIN, P2RX1, P2RX7, PARK7, PARP4, PBK, PBXIP1, PDCD4, PDE2A, PER1, PF4, PF4V1, PGLYRP1, PGLYRP2, PIK3AP1, PIK3CD, PIK3CG, PJA2, PLA2G10, PLA2G2A, PLA2G2D, PLA2G2E, PLA2G3, PLA2G4B, PLA2G4C, PLA2G7, PLAA, PLCG1, PLCG2, PLD3, PLD4, PLGRKT, PLK2, PLP1, PLSCR1, PNMA1, POLB, PPARA, PPARD, PPARG, PPBP, PRCP, PRDX2, PRDX5, PRKCD, PRKCQ, PRKCZ, PRKD1, PROC, PROK2, PSG9, PSMA1, PSMA6, PSMB4, PSTPIP1, PTAFR, PTGDR, PTGER1, PTGER2, PTGER3, PTGER4, PTGES, PTGFR, PTGIR, PTGIS, PTGS1, PTGS2, PTN, PTPN2, PTPRC, PTX3, PXK, PYCARD, PYDC2, RABGEF1, RAC1, RARRES2, RASGRP1, RB1, RBPJ, REG3A, REG3G, REL, RELA, RELB, RHBDD3, RHBDF2, RICTOR, RIPK1, RIPK2, RORA, RPS19, RPS6KA4, RPS6KA5, S100A12, S100A8, S100A9, S1PR3, SAA1, SAA2, SAA4, SBNO2, SCG2, SCGB1A1, SCN9A, SCNN1B, SCUBE1, SCYL1, SCYL3, SDC1, SELE, SELENOS, SELP, SEMA7A, SERPINA1, SERPINA3, SERPINE1, SERPINF1, SERPINF2, SETD4, SETD6, SHARPIN, SHPK, SIGIRR, SIGLEC1, SIGLEC10, SIRPA, SLAMF1, SLAMF8, SLC11A1, SMAD1, SMAD3, SMPDL3B, SNAP23, SNCA, SNX4, SNX6, SOCS3, SOCS5, SOD1, SPATA2, SPHK1, SPP1, SRC, STAB1, STAP1, STAT3, STAT5B, STING1, STK39, SUCNR1, SYK, SYT11, TAC1, TAC4, TACR1, TAFA3, TBK1, TBXA2R, TCIRG1, TEK, TFR2, TFRC, TGFB1, THBS1, THEMIS2, TICAM1, TICAM2, TIMP1, TIPE2, TIRAP, TLR1, TLR10, TLR2, TLR3, TLR4, TLR5, TLR6, TLR7, TLR8, TLR9, TMIGD3, TMSB4X, TNF, TNFAIP3, TNFAIP6, TNFRSF11A, TNFRSF1A, TNFRSF1B, TNFRSF4, TNFSF11, TNFSF4, TNIP1, TNIP2, TNIP3, TOLLIP, TPST1, TRADD, TRAF3IP2, TREM1, TREM2, TREX1, TRIL, TRIM55, TRPV1, TRPV4, TSLP, TSPAN2, TTBK1, TUSC2, TYRO3, UCN, UFL1, UGT1A1, UNC13D, USP18, VAMP2, VAMP3, VAMP7, VAMP8, VCAM1, VNN1, VPS35, WDR83, WFDC1, WNT5A, XCL1, XCL2, XCR1, XIAP, YES1, ZBP1, ZC3H12A, ZFP36, ZNF580, ZP3, ZYX

Column: 12943_2023_1876_MOESM5_ESM.xlsx-Sheet1-Unnamed_11
Caption: consistent with the previously reported matrix CAFs (mCAFs) in cervical squamous cell carcinoma (CESC) [1**5**]  Additional file 5: Table S5. Gene signatures for various CAF functions
Genes (400): A4GNT, ACVR2A, ACVRL1, ADAM17, AGGF1, AGTR1, AIMP1, AKT1, AKT3, ALDH1A2, ALOX5, ANG, ANGPT1, ANGPT4, ANGPTL8, APELA, APLN, APLNR, APOA1, APOE, APOH, AQP11, AR, AREG, ARG1, ARNT, ATF2, ATOH8, ATP5F1A, ATP5IF1, ATP7A, B2M, B4GALT1, BAD, BAX, BCL11B, BCL2L2, BMP2, BMP4, BMP5, BMP6, BMPER, BMPR1A, BMPR2, BRCA2, BTBD10, BTRC, C5AR1, C5AR2, C6orf89, CASK, CAV1, CAV2, CCL11, CCL2, CCL24, CCL26, CCN3, CCND1, CCR3, CD109, CD34, CDC42, CDC73, CDH13, CDH3, CDK6, CDKN1B, CDKN1C, CDKN2B, CEACAM1, CEBPB, CFLAR, CLDN1, CLEC12B, CNMD, COL4A3, COL8A1, COL8A2, CPB2, CRNN, CTNNB1, CXCL12, CYBA, CYP7B1, DAB2, DAB2IP, DEAF1, DLG1, DLL4, DLX5, DLX6, DUSP10, EAF2, ECM1, EDNRB, EFNB2, EGF, EGFL7, EGFR, EGR3, EHF, EMC10, EPB41L4B, EPGN, EPHA2, EPPK1, ERBB2, EREG, ERN1, ERRFI1, ESR1, ESRP2, EYA1, F3, FABP7, FAP, FBXW7, FERMT1, FGF1, FGF10, FGF16, FGF18, FGF2, FGF7, FGF9, FGFBP1, FGFR1, FGFR2, FGL1, FLT1, FLT4, FMC1, FOXE3, FRS2, FSHB, FST, FUT1, FUT2, FZD7, GATA2, GATA3, GDF2, GDF5, GHRL, GHSR, GLI1, GLUL, GPBAR1, GPC3, GPX1, GRN, HAS2, HES1, HES5, HGF, HIF1A, HMGB1, HMGB2, HMOX1, HNF1B, HOXA5, HPN, HRAS, HTR2B, HTRA1, HYAL1, ID1, ID2, IFT172, IFT52, IFT57, IFT74, IFT80, IGF1, IGF2, IGFBP4, IGFBP5, IHH, IL10, IL12A, IL12B, IL26, IL6, INTU, IQGAP3, IRF6, ISL1, ITGA4, ITGB1BP1, ITGB3, JAML, JCAD, JUN, KDF1, KDM5B, KDR, KIT, KLF9, KLK8, KRIT1, KRT2, KRT4, LACRT, LAMB1, LAMC1, LEP, LGR4, LGR5, LIMS1, LIMS2, LOXL2, LRG1, MAGED1, MAP2K1, MAP2K5, MAPK1, MARVELD3, MCC, MDK, MED1, MEF2C, MEN1, MMP12, MMP14, MMRN2, MTSS1, MYC, MYDGF, NCSTN, NF1, NFIB, NGFR, NKX2-8, NKX3-1, NKX6-1, NLRC3, NME1, NME2, NOD2, NODAL, NOG, NOTCH1, NOTCH2, NOX5, NR1D1, NR2F2, NR4A1, NR4A3, NRARP, NRAS, NRP1, NRP2, NUPR1, ODAM, OR51E2, OSR1, OSR2, OVOL2, PAX2, PAX6, PDCD10, PDCD6, PDCL3, PDGFB, PDPK1, PEX2, PGF, PGR, PHB2, PIK3CB, PIK3CD, PKHD1, PLCG1, PLXNB3, PPARD, PPARG, PPP1R16B, PRKCA, PRKD1, PRKD2, PRKDC, PRKX, PRL, PROK2, PROX1, PSEN1, PTCH1, PTEN, PTN, PTPRK, PTPRM, PTPRN, PURA, PYGO2, RAB33B, RAP1GAP, RB1, REG3A, REG3G, RETNLB, RGCC, RGN, RIDA, ROBO1, RPS6KA1, RPTOR, RREB1, RTN4, RUNX3, SAV1, SCAND3, SCARB1, SCG2, SCN5A, SDR16C5, SEMA5A, SERPINB1, SERPINB5, SERPINF1, SFN, SFRP1, SFRP2, SGPP2, SHH, SIDT2, SIRT1, SIRT6, SIX1, SIX4, SLURP1, SMAD3, SMO, SNAI2, SOX11, SOX2, SOX9, SP1, SPARC, SPINK1, SRSF6, STAT1, STAT3, STAT5A, STAT6, STK11, STOX1, STXBP4, SULF1, SYNJ2BP, TACR1, TACSTD2, TBX1, TBX2, TCF7L2, TEK, TGFA, TGFB1, TGFB2, TGFBR1, TGFBR3, TGM1, THAP1, THBS1, THBS4, TIE1, TINF2, TNF, TNFAIP3, TNFSF11, TNFSF12, TNMD, TP63, TWIST1, UHRF1, VASH1, VASH2, VDR, VEGFA, VEGFB, VEGFC, VEGFD, VIP, VSTM4, WDR13, WDR48, WNT10B, WNT16, WNT2, WNT3A, WNT5A, WNT7A, XBP1, XDH, YAP1, ZFP36, ZFP36L1, ZNF304, ZNF580, ZNF703

Column: 12943_2023_1876_MOESM5_ESM.xlsx-Sheet1-Unnamed_12
Caption: consistent with the previously reported matrix CAFs (mCAFs) in cervical squamous cell carcinoma (CESC) [1**5**]  Additional file 5: Table S5. Gene signatures for various CAF functions
Genes (200): ABI3BP, ACTA2, ADAM12, ANPEP, APLP1, AREG, BASP1, BDNF, BGN, BMP1, CADM1, CALD1, CALU, CAP2, CAPG, CCN1, CCN2, CD44, CD59, CDH11, CDH2, CDH6, COL11A1, COL12A1, COL16A1, COL1A1, COL1A2, COL3A1, COL4A1, COL4A2, COL5A1, COL5A2, COL5A3, COL6A2, COL6A3, COL7A1, COL8A2, COLGALT1, COMP, COPA, CRLF1, CTHRC1, CXCL1, CXCL12, CXCL6, CXCL8, DAB2, DCN, DKK1, DPYSL3, DST, ECM1, ECM2, EDIL3, EFEMP2, ELN, EMP3, ENO2, FAP, FAS, FBLN1, FBLN2, FBLN5, FBN1, FBN2, FERMT2, FGF2, FLNA, FMOD, FN1, FOXC2, FSTL1, FSTL3, FUCA1, FZD8, GADD45A, GADD45B, GAS1, GEM, GJA1, GLIPR1, GPC1, GPX7, GREM1, HTRA1, ID2, IGFBP2, IGFBP3, IGFBP4, IL15, IL32, IL6, INHBA, ITGA2, ITGA5, ITGAV, ITGB1, ITGB3, ITGB5, JUN, LAMA1, LAMA2, LAMA3, LAMC1, LAMC2, LGALS1, LOX, LOXL1, LOXL2, LRP1, LRRC15, LUM, MAGEE1, MATN2, MATN3, MCM7, MEST, MFAP5, MGP, MMP1, MMP14, MMP2, MMP3, MSX1, MXRA5, MYL9, MYLK, NID2, NNMT, NOTCH2, NT5E, NTM, OXTR, P3H1, PCOLCE, PCOLCE2, PDGFRB, PDLIM4, PFN2, PLAUR, PLOD1, PLOD2, PLOD3, PMEPA1, PMP22, POSTN, PPIB, PRRX1, PRSS2, PTHLH, PTX3, PVR, QSOX1, RGS4, RHOB, SAT1, SCG2, SDC1, SDC4, SERPINE1, SERPINE2, SERPINH1, SFRP1, SFRP4, SGCB, SGCD, SGCG, SLC6A8, SLIT2, SLIT3, SNAI2, SNTB1, SPARC, SPOCK1, SPP1, TAGLN, TFPI2, TGFB1, TGFBI, TGFBR3, TGM2, THBS1, THBS2, THY1, TIMP1, TIMP3, TNC, TNFAIP3, TNFRSF11B, TNFRSF12A, TPM1, TPM2, TPM4, VCAM1, VCAN, VEGFA, VEGFC, VIM, WIPF1, WNT5A

Column: 12943_2023_1876_MOESM5_ESM.xlsx-Sheet1-Unnamed_13
Caption: consistent with the previously reported matrix CAFs (mCAFs) in cervical squamous cell carcinoma (CESC) [1**5**]  Additional file 5: Table S5. Gene signatures for various CAF functions
Genes (49): ARG1, ARG2, CCL13, CCL17, CCL18, CCL20, CCL22, CCL24, CCL4, CD14, CD163, CD200R1, CD274, CD276, CD68, CLEC7A, CSF1R, CTSA, CTSB, CTSD, EGF, FASLG, FCER2, FN1, IL10, IL1R2, IL1RN, IL4R, IRF4, LYVE1, MARCO, MMP14, MMP19, MMP9, MRC1, MSR1, PDCD1LG2, PTPRC, TGFB1, TGFB2, TGFB3, TNFSF12, TNFSF8, VEGFA, VEGFB, VEGFC, VEGFD, VTCN1, WNT7B

Column: 12943_2023_1876_MOESM10_ESM.xlsx-Sheet1-Table_S10_Ligands_promoting_M2_macrophage_polarization
Caption: on M2 macrophage polarization. We collected relevant ligands based on previous findings [32] (Table S**10**)  Additional file 10: Table S10. Ligands promoting M2 macrophage polarization
Genes (8): CSF1, IL10, IL13, IL34, IL4, TGFB1, TGFB2, TGFB3
